Paper: PMC8891020
Gene lists read by software from the paper's tables and supplementary files (Rummagene). Names were converted to human gene symbols, whatever the organism studied; row order is not kept.

Column: 41586_2022_4436_MOESM11_ESM.csv--gene_name
Caption: reported previously, in genes including AGRN, RAP1GAP, PFKP and STMN27,8,14 (Fig. 1a, Supplementary Data **1, 2**)  List of differentially spliced junctions between control and TDP-43-knockdown i3Neurons (Fig. 1a)
Genes (1590): TSC1, ADGRB3, NUTM2B, ING3, GCLM, KMT5A, ATG2B, HELQ, SEPTIN11, HMGN3, PLXNB1, INTS2, C1orf159, RNGTT, PFKFB3, PIGZ, LUZP1, CDH4, CMC1, ANXA6, STIM2, CAMK2A, ZNF235, CHD8, BLOC1S6, RPUSD1, GOLGA2, GALNT8, CACNA1C, CHD6, RIMBP2, RARA, ADARB1, CAMSAP1, NR6A1, IFT172, HYI, ARID1B, ZNF226, PIGG, ZNF566, METTL5, MIER2, CMC2, RECQL5, MECR, ARHGAP32, WASL, GPR61, ARHGAP12, ZNF586, CEBPZ, TMEM50B, ELAVL2, DOT1L, PHACTR4, TAF1A, ZNF506, PPFIBP1, TPP2, SIPA1L2, TP53I11, SLC35G2, TMEM132A, TRAPPC9, PRKRIP1, CEP164, VKORC1, SCML2, MRNIP, G2E3, FBH1, COQ5, DGKQ, LAMTOR2, PDIK1L, ZNF529, ATG4A, XPNPEP3, RALGAPA2, AGAP5, GRIA4, C9orf85, HDAC2, SYNRG, PALLD, MAP3K9, PFKP, KHDC1, TMEM39B, UBASH3B, PTPRK, KIAA0586, KIF26B, KRABD2, SEMA3C, BTBD9, ABCF1, XIAP, PCBP3, CRMP1, WDR44, ZNF608, MCM3AP, ANAPC7, FKBP1B, PEX1, DHRSX, ABCB6, DSE, KCNIP2, RBPJ, EMSY, NDUFA3, DNM1L, ADGRL1, NUBP2, MTNAP1, FAM204A, TMCC1, RAP1GDS1, LRCH2, ENTR1, CHTF18, NBPF11, MED13L, TVP23C-CDRT4, UBXN4, ETV5, MTMR14, NEK1, INPP4A, DNAAF9, RAP1B, SEC16A, NEBL, FHIP2B, NRF1, PDPR, CKAP5, SYNE1, LCORL, SNAPC4, RBMS3, KMT2C, ELAPOR2, ATXN10, DLGAP1, SERGEF, BRD9, GRM4, ANKRD36, TMEM219, G3BP1, GPM6B, SIRAL2, CLTCL1, LIN28B, NF2, EPB41L4A, TRIM41, FYN, SPDL1, ZNF594, CHD9, SHANK3, TBC1D14, MICAL1, DBF4B, MFSD12, TBCD, ATR, KNDC1, TMEM143, TMPO, RGPD6, LRRC37B, RAP1GAP2, RASA4B, CYB561D1, TRERF1, EEF1AKMT2, PIEZO2, BRD7, ZNF83, KCNJ9, TSLIG3C, CCDC22, SMARCA4, COL27A1, RPL22L1, PDZD7, HM13, PLA2G6, USP8, ZNF454, SLC2A11, ZMYM6, SCAF11, RGS8, ING2, RICTOR, NEURL4, ZNF777, N4BP2, NEK7, DCAF4, CNOT1, SSR1, AKT1, ZNF382, FGF5, PPP1R1C, DTX1, TRPT1, PCSK7, MTMR10, WNK2, GOLT1B, CHPT1, RPS26, PTCH1, PALM2AKAP2, SCUBE3, ATG4B, NRBP1, PAM, SRPK2, NUCB2, SEMA6D, SMURF2, POLR2J3, DPY19L3, RAB11FIP2, PSMD4, UNC13B, PTPN11, SETD6, ANGEL1, GRHPR, ATF5, PUM1, RSF1, ZNF345, DDX39B, LIMA1, PPP1R16A, TPCN2, KLHDC10, R3HCC1L, DLGAP4, GALNT9, ERC2, MAP7D1, IFNAR2, RUFY1, NDUFV3, ANKFY1, PLCB4, BEND6, ZKSCAN1, DONSON, KDM2B, NCKAP1, RNPS1, TGS1, ERICH1, ZFP62, PHF2, DCAF17, KANSL1L, TP53INP1, MST1, RAB11FIP1, UBE3D, MYH10, TPD52, NAV1, CREBZF, NAGA, ZNF391, STYXL1, KRABD3, SDHC, GRIA2, TVP23C, CHRNB3, CAST, GNB1, DCAF16, DPP3, LIN52, SYNJ1, CSGALNACT2, POLDIP2, DEMA1, MAST1, YJU2B, KATNIP, NUP54, POLR2D, LINGO2, NAGPA, SLC12A5, SEMA3F, ZNF514, ZNF778, ZCCHC7, ZNF780B, ZNF7, SRRM4, KMT5C, SLC25A22, FAM135A, GSG1, GMCL1, CAND2, LZTS2, WASHC3, DLGAP3, TULP4, CYP20A1, GOLGA7B, SH3YL1, HP1BP3, MASTL, ZFAND1, USP54, SLC26A6, CYFIP2, BRD2, PSD, PHF7, VWA5B2, PUS7L, CDH18, SAMD11, PKIA, AUH, BTNL9, ZNF384, FSIP1, CCDC14, USP24, POLE, EIF4G1, PRR14L, FAM114A2, TXNL4B, NPM2, NRP1, RHEBL1, GRIN1, TMEM62, ZBED1, WWC1, NOTCH4, PTK2, FIP1L1, CDON, AK3, LRP6, DNAJC5, RUBCN, HNRNPU, LRRC39, FAM228B, DDX50, PDCD6, DDR1, ABCC8, ERC1, YPEL5, ZDHHC18, ELFN2, CDHR1, IL7, FBXW11, DFFB, KDM5C, TSPOAP1, ABLIM1, RGMA, ZNF569, TRIOBP, FADS3, TOP3A, DROSHA, PKN1, CABIN1, NFYA, ZSCAN12, ACAP3, PCF11, PHC3, PLGLB1, KBTBD2, PMFBP1, ZNF264, GTF2I, CBARP, SNX21, ANKRD49, LAS1L, SMAD1, NXPE3, KDM5D, SHARPIN, ACOT9, USP9Y, MICAL3, ZNF283, PRMT7, NBEAL2, EPB41L1, NSMCE2, PCCA, ZC3H13, METTL15, ICE2, TSNARE1, ZNF462, JOSD2, CHRAC1, KIF21A, HMBOX1, SCUBE1, SLC39A13, ANKS1A, NRXN2, DUS3L, FBXO8, TARBP1, IQSEC2, THEM6, KIAA0753, TPM1, SLC68A1, ZNF568, MALT1, KCNC3, NFASC, TMEM116, CPEB4, TMEM44, GSTM4, ARMC2, TMEM191C, LIPE, DDX54, SLC25A30, KCNMA1, CDK11A, PIGX, ANK3, BBX, PHF14, BBC3, ELP6, CKMT1B, PTPN18, RAPGEF2, MAPKAPK5, ZNF570, MAP3K4, ABCA5, EHBP1, FANCG, R3HDM2, ADGRL2, AKAP13, B9D1, CEACAM19, NCOA6, TRIM46, CNGA3, EIF4G3, NF1, MED15, UQCC2, RALYL, UNC13A, ZNF69, RIPOR2, NAA16, P3H3, FNBP1L, SETD9, TRAPPC11, MVD, RBM33, HMGCL, SLC30A6, GRK4, PI4KB, ZNF577, KIF21B, SS18L2, PHC1, NINL, LZIC, PPP1R3F, LIAS, DNM1, RUNDC3B, LYNX1, ZNF468, SFSWAP, PARD3, TAF6, RPL9, EPHA5, DERA, BEX3, RANBP17, HIF1A, RPS6KL1, QKI, RABGEF1, CAPN15, POU2F1, TBC1D19, CEP350, PPP2R5C, PRELID3A, STXBP5L, SPEG, ECSIT, ZDHHC20, RBM26, FRAS1, TNRC6B, LRRC37A3, LRRC27, POC5, ATRN, PCNX3, CRTC3, PAN2, BCKDHB, ZKSCAN7, ZNF772, CRACR2B, TLK2, GPS2, GK5, ZNF841, INPP5B, ARMCX5-GPRASP2, BLACAT1, RANBP9, GOLGA8B, ZNF583, CLASP2, ABCC10, NOVA1, C8orf58, ALKBH3, ZNF652, NSRP1, PCMT1, CFAP276, TJAP1, GPCPD1, ITGA3, SFXN2, AP3D1, PECR, FBXO10, IFT20, STK38, POLL, CEP57, CTNS, CSAD, KCTD15, TMEM25, PTPRF, NUMB, RTKN, NTRK3, CEP78, ADCY1, WDR19, ATP2B1, ZNF266, INSR, DYRK4, SPEF2, FEZ1, PIAS2, RASGEF1B, D2HGDH, ITSN2, MAMDC4, PTAR1, SLC4A10, EED, NFRKB, CELSR3, SMARCAD1, APIP, SPRY3, PHF3, DEPDC5, HS6ST2, RAB40B, STK16, THUMPD3, NSFL1C, ACER3, MGAT5, PSMG3, PUS1, FKBP11, MRPL33, ATP5PF, SCN3A, CHRNA7, ACTL6B, RGL1, PLEKHA8, DLG5, TUBGCP6, RWDD1, HAP1, WSB1, NME4, GMNN, RALGPS2, ANKRD10, SLC22A15, CCDC186, CNTFR, CLCN2, MBD2, PTPN13, CCDC77, CDK8, ARL6, SCARB1, LYPLAL1, FDXR, DRAM2, TTC3, MINPP1, SLC66A2, MTUS2, ZNF202, MAP2K6, MTMR1, RAP1GAP, SEPTIN3, ASB3, PDE4D, MINAR1, CROCC, SPAG16, PCNT, ATF2, SFI1, LRFN4, EARS2, KAT6B, TMPRSS9, ZNF613, ZNF711, FUBP1, PDE4DIP, C2CD3, FAM161A, ANGEL2, SVIL, SETDB2, SMARCA2, SCRT1, GRB10, HIPK1, SGIP1, ZFAND2B, RNF38, GSTCD, OSCP1, TSEN2, TMEM263, DAPK1, GOSR1, JARID2, AP1G2, MINDY2, CASKIN1, DDX55, UPP1, CNOT8, ATOSA, DPH7, ICA1, DPH6, FRMD6, STK36, R3HDM1, RASGRP2, ACBD4, ITSN1, USP25, ZNF678, TTC12, ATP8A1, YAF2, LCOR, TRA2A, ARRDC1, ZDBF2, CORO7-PAM16, GYG1, ABCG1, AKAP17A, VAV2, THAP6, ZNF143, SETD5, OGFOD2, SULF1, NPEPL1, NCOA1, MARCHF8, HDAC5, TRIM9, ZNF875, STARD4, MTA3, BSN, CNIH4, MADD, DNMT3A, SCAI, ABCF2, HDGFL2, RC3H1, ECPAS, ARAF, CRAT, NPLOC4, CRTC1, CEP290, WDR73, SLC25A25, CTIF, KDM1B, XRRA1, SPATA6L, ATG5, MC1R, IFT122, ZNF138, TET2, AGBL4, INTS14, AAK1, CREB1, SEMA5B, SLC35E3, DOCK1, SLC5A7, ZSCAN21, CDH24, ACBD5, DUSP18, POGZ, SEMA4A, TRRAP, RO60, PROCA1, PDP1, SNCA, ODF2L, ZBTB35, LINS1, RPL30, SANBR, DNASE1, GABRA2, SMC5, CSNK1G1, TNRC18, CTNND2, SLC25A23, HIVEP3, WNT5B, HECTD1, CDO1, LHX4, CUEDC1, SERPINI2, SMTNL2, AARS1, SEC22C, MAP9, THOC5, CAPRIN2, NBPF14, QSOX2, RBM41, GGA3, CEP57L1, FH, COMMD6, APBB2, ZFAND4, PRPSAP2, SZT2, PTPRT, NOL8, POLR1G, SHQ1, RALGPS1, IGSF21, ZNF268, SEMA4D, DDX59, LRRFIP1, GRAMD1A, IQSEC3, CHGB, NEIL1, ARHGAP44, TOR3A, PSIP1, ETS2, UBXN2A, USP10, NBPF1, MAP6, RBFOX2, NECAB2, ZNF75A, SGK3, PFKFB2, JADE1, PROX2, ADGRB1, AMY2B, ZNF827, NOC4L, NPC1, AGFG2, TLN2, TET1, ZNF418, CCDC24, RNF157, PHTF2, DDX31, GALE, KNSTRN, CAMK2B, UPF3A, DAB1, INSYN2A, ZNF793, SNCAIP, PLEKHA1, ACTR5, NPIPB2, CASTOR1, NAV2, GIGYF2, TCF20, FOXN2, RWDD3, TKFC, ZNF385A, CTDP1, ROCK1, TMEM69, DIS3L, GPBP1L1, MARK3, STMN2, ACHE, PIKFYVE, FBL, HBP1, DHRS11, YPEL4, AHI1, ATP7B, INVS, NADSYN1, LINGO1, SRSF11, SCN2A, ZIK1, EIF4ENIF1, P3H1, ZNF644, MGAT1, ARHGEF12, TLX1, KCNQ2, ENDOV, HAGHL, GOLGA8A, BMAL2, RMDN1, ZEB1, SCN9A, ZNF852, ZNF521, MFF, DLG2, LMTK3, USP40, DNM2, CEP131, TFAP2E, BEND7, BAZ2B, NPHP4, RAPGEF6, RUNX1T1, MMAA, SLC8A1, PSTK, NHLRC3, LRATD1, HSPBP1, ZFAT, ASTE1, DPF3, URI1, MEGF11, FBN3, ZFP30, MOK, PAOX, RIMS1, KIN, FAAH, CDK5RAP2, SAMD3, MACF1, TSTD3P, RAI2, RCOR3, PEX7, ZKSCAN3, ZWINT, LRRC4C, RNASET2, ARMC10, B4GALT2, CHD3, POMGNT2, HAS3, ARMCX4, SCLY, CEP72, RASSF4, NT5DC2, ADAMTS10, MYO18A, ACYP1, FAM149B1, RNF170, CIC, UVRAG, CBX6, IGSF9B, ARL4A, PNPLA3, RETREG2, SPAG9, BAIAP2, ATRX, SLC25A26, HACL1, DHRS12, PLEKHG2, NIF3L1, CCNJ, KLHL18, PRP4K, VPS37B, CYP2E1, PXDN, ZNF625, POU2F2, CASK, TCAIM, HDAC6, EDEM2, NME9, GLMN, CCDC92, NBPF9, HEBP2, ZBED11, TMEM63C, PCTP, NXPH4, IFT74, CPEB3, RAB36, RAD52, RGS7, PPP1R26, DOCK3, ANKS3, MARK2, PKD1, TBC1D5, ITGA7, OGDHL, DMAC2L, ST7L, CBY1, PPIP5K1, FANCE, TOR1B, RANBP10, FAHD2B, WDR27, POM121, ATXN7L3, FAM217B, GUCY1A1, ADARB2, JMJD7-PLA2G4B, UBXN11, KCNIP1, ZNF354A, ARHGEF7, METTL26, SUSD1, SLC27A5, PTGR2, POGLUT2, SUGT1, UBTF, CEP192, ZNF771, SLC24A3, BICDL1, MAP2K4, DZIP1, ZNF687, CORO7, GREB1, CENPS-CORT, CUL9, METTL4, AP4M1, CLASP1, IGHMBP2, MUTYH, GNB3, EML6, OBSL1, LTO1, HECTD2, ZNF81, RAPGEFL1, TTI2, PLXNA4, ATP11C, DTNA, RORA, SERPING1, CTTNBP2, TENM3, LDHA, TMEM53, STARD10, SUN1, MTRR, PACSIN2, C19orf44, LBHD1, CARS2, PCDH11Y, SLC4A5, WDR35, SDAD1, CDK12, ARMH1, RPL36A-HNRNPH2, ZSCAN5A, PRDM2, PPP1R12A, TIRAP, PILRB, TVP23A, TRAPPC13, PLEKHA6, CFAP251, ELAVL3, ACTN1, BAK1, AXIN2, ZFY, GALNS, DMTN, CACNA1E, ZNF41, DCLRE1C, MNAT1, PHLDB1, CTNNAL1, SRSF10, FRMD4A, CELF5, TIGD3, ZNF429, FBLIM1, EP400, DHX35, NKD1, SLC25A40, DEDD2, FGF13, C2CD5, ZNF746, ZGPAT, CHD1L, OPTN, CEP85, BAHD1, EPS8L1, ADCY3, ACAD10, TCF7L2, FAM168A, SLC45A4, RECQL4, CYRIB, CCDC33, DOCK7, OFD1, SNX25, USP3, FAM221A, QRICH2, ANKRD6, NR2C2AP, INIP, LRRC28, ABLIM3, SRCIN1, ASXL3, WDR53, ASXL1, KIRREL3, AVL9, FAM227A, SNURF, AGRN, NMB, PKN2, RBSN, ZNF585A, MBNL1, POLDIP3, PC, MACROD1, ZC3H11A, SYNE2, ZC3H8, MIER1, ADAM15, TWF1, RNMT, SEMA3B, CYBC1, MDH1B, TMEM169, BBOF1, HLCS, GMPPA, RABL2A, LMNA, ABHD11, SLC35F5, FAM241B, NAT9, FAM13B, TARS2, IFT81, MYO19, MIA2, MYSM1, MON2, TACC2, ATXN2, RETREG1, ZNF519, ZNF334, LRRC56, UPRT, PPIL3, SMUG1, PAK3, ERI2, MIMS1, SNTG1, LRCH3, PIGL, PDLIM4, FMNL1, NEURL1, SMARCAL1, PUM2, RBCK1, ZNF415, PPP1R7, GSDME, TAF1, TTF1, ZNF222, ACVR1, MYL6B, VRK3, TBC1D9B, GPR173, MDGA2, GGCX, PDE4A, TMEM175, CAMK2G, ZNF197, CDPF1, NSMCE4A, B4GALNT4, INTS8, CNPY4, G3BP2, LYRM1, GRIP1, INCENP, ZNF423, NAV3, SNCB, RPS14, NKX2-5, PXYLP1, QPCTL, HDAC10, MYO1C, PTPRN2, ZNF17, TLCD5, PHF12, MPDZ, ZMYM3, CEP97, SBF1, GINS3, LRRC7, DNAJC25, DND1, PRR14, ERBIN, BTBD7, PRPF39, IPO13, ZNF517, CYP2R1, FUZ, ZNF320, AIG1, GNB1L, ZNF30, CELF1, CYB561, TRMT13, IQCE, SNX16, CCDC136, GABPB1, ZDHHC11, CACNA1A, ZNF471, E2F6, SPG11, MID2, EIF3E, LDAH, NLGN4Y, MAPDA, ARMC7, ODR4, SHANK1, LUC7L3, PAN3, FBXO16, SLC35F6, TSLIG1, SCN8A, IKBKB, SLC1A6, TNK2, NOXO1, PACRGL, THUMPD2, TMX3, DGLUCY, ZNF461, CENATAC, ETV4, MRPS28, SMAD2, PTPRD, COMMD10, KIF13A, ONECUT1, SEMA3D, MROH1, SLC9A5, URGCP, AHDC1, SHROOM1, ASAH2B, SPTAN1, AK2, RANGAP1, CREB3L4, MOCS1, COL13A1, KCTD13, KLC1, VGLL4, TULP3, APC, TSPAN18, PANK3, KCNK4, PTPRS, VTI1A, NUP188, RNF115, CCNL1, IQSEC1, MEF2A, IMMP1L, KALRN, FBRS, CDKL1, CERS5, WDR83, DNAAF4, CRLS1, NYNRIN, IKBKG, GUSB, TRAK1, ANKRD36C, ZNF786, RNFT2, ZNF624, TMEM260, COXFA4L2, BLCAP, ADD3, LCLAT1, PAFAH2, SPIDR, TTLL7, SLC66A1, ELP2, SLC38A6, SCAPER, ISLR2, SEC14L1, RYR3, NIPAL3, HMGXB4, TAF9, CLPB, PLSCR3, RADX, HPS5, RPGRIP1L, CDKL2, TMEM266, SLC25A36, SH2B1, FNIP2, LTBP4, ARHGEF18, C2orf42, TBCB, HMGN1, KMT5B, NSUN3, AP1G1, ADCYAP1R1, FGF14, PPRC1, FBXO48, ZNF664, PRKACB, USP12, PRIMPOL, CAMTA1, ZFYVE28, DELE1, DHX38, SORBS1, CCDC78, MOB1B, FAM149A, PDE9A, MAST2, LIN9, OGDH, WDR17, NBPF3, NENF, ZNF20, DHRS4, ANK2, NUDT2, BAG6, PRPH, PSMF1, DLG1, FLOT2, TMEM196, ZNF470, TIA1, ZNF182, BCL2L13, PGM3, RSRP1, MAP3K13, RASGRF1, MAPKBP1, ASL, TCTN2, ZDHHC13, ASCC3, RNF146, TCF25, ADORA1, ZFR2, MSTO1, SPPL2B, LHX1, CRYL1, CYFIP1, TCF4, CENPO, CHM, KDM4C, MTHFR, CNOT6, PPP6R1, GAPVD1, HIBADH, YEATS2, GRAMD1B, DPY19L4, SLMAP, ZDHHC11B, ADAMTS13, PBRM1, MPP2, ZBTB8A, PHF8, PPFIA4, ATP9B, ZNF554, ZNF708, ZNF700, THBS3, TRIM65, CHFR, DRC3, LRP8, CBLN2, CBS, SLC12A9, ZNF714, C12orf43, NME6, SEH1L, PMS1, SCAMP5, FXN, ICMT, TUSC3, STAG2, KLHL22, CCDC9, ZNF681, TMEM267, TRAPPC12, AKT3, BIRC6, SH3D19, PDCD10, STAU2, ZNF34, FAM78B, SLC35B3, ZBTB38, ALMS1, ESRRG, PHKA2, ZNF527, ZNF333, CDK7, SYT7, NRXN1, NDRG3, ZFP41, NTNG2, DTYMK, ZNF607, CSAG2, RLIG1, CHID1, NDST4, KCNT2, ANAPC11, MYL5, PTPN4, THAP5, RFC5, CACNA2D2, NEO1, C3orf18, MCFD2, TRPM7, USP13, ZNF611, SEC13, ABI1, GCC2, CTNND1, PTGR1, ELAPOR1, ZFP69B, RIT1, CEP95, ZNF493, LIN54, MMP17, LUC7L, FBXO28, MTHFD2L, ICA1L, SLIT2, SAXO6, DACH2, TRIM52, ZNF565, XRN1, TIAM1, TJP1, IMMP2L, TPPP, FOXN3, CDC42BPA, TMEM150A, FBXW2, BPTF, MTRF1L, ZNF140, RBMXL1, CEPT1, KLHL1, ELMO1, MAD1L1, SRR, FAM47E, ZNF536, SLC67A2, TRIM16, BCHE, CTDSPL, EXOSC3, POLD1, AGPAT4, PLA2G4B, RBM38, EOLA1, CLTA, FAM53B, ANKRD36B

Column: 41586_2022_4436_MOESM16_ESM.xlsx-fig2a_riboseq-label_junction
Genes (8): ATG4B, AGRN, TARDBP, UNC13A, PFKP, STMN2, UNC13B, SETD5

Column: 41586_2022_4436_MOESM4_ESM.xls-Sheet1-gene_name
Caption: pluripotent stem (iPS) cell-derived cortical-like i3Neurons, in which we reduced TDP-43 expression using CRISPR inhibition**1**  Gene expression and cryptic splicing status of ALS and FTLD associated genes in i3Neurons
Genes (39): ATN1, DNAJC5, ATXN10, SETX, SOD1, CFAP410, UBQLN2, FIG4, HNRNPA1, C9orf72, FUS, SIGMAR1, PRNP, DCTN1, HTT, OPTN, AR, ATXN2, NHLRC1, SCFD1, UNC13A, TBP, ATXN1, APP, KIF5A, PFN1, JPH3, DNMT1, ALS2, VAPB, EPM2A, VCP, NOP56, TARDBP, PSEN2, MAPT, ITM2B, SLC52A2, CHMP2B

Column: 41586_2022_4436_MOESM17_ESM.xlsx-fig3b_reads_per_million_across-mutations
Genes (8): FUS, TBK1, C9orf72, ANG, MAPT, SOD1, MATR3, OPTN

Column: 41586_2022_4436_MOESM15_ESM.xlsx-fig1a_i3cort_splicing-gene_name
Genes (1587): RANBP17, LMNA, ZNF415, DHX38, ABLIM3, STARD10, GALNT8, SPG11, RAPGEFL1, ALKBH3, SFSWAP, MYO1C, EHBP1, ABCG1, SLC35F6, PDE4D, LIN52, TRIOBP, CLTCL1, RSF1, CEP72, CEP85, CTNS, RUBCN, PHF2, GALE, TMEM267, ATXN7L3, KIN, ZCCHC7, ZNF565, CACNA1E, ZKSCAN7, SEC14L1, MUTYH, SHROOM1, NPIPB2, NAGPA, ACTN1, IFT172, TMCC1, SNCA, SYNRG, SMARCAL1, ZNF182, SHQ1, MID2, CABIN1, TRAPPC9, GMCL1, IQSEC3, ZNF384, LRP6, ZNF462, C2CD5, DEDD2, ZNF711, EPB41L4A, ICA1, PSD, COXFA4L2, CHD8, TMEM143, SCRT1, CHRNB3, NLGN4Y, PTPRS, KDM5D, TTLL7, SYT7, PPP1R7, SHANK3, NENF, IKBKB, SLMAP, FAHD2B, TMEM191C, ZFP69B, CNOT1, APC, RGMA, GPBP1L1, WNT5B, SLC45A4, RAB40B, JARID2, ARHGAP32, PC, ETV4, PPP1R16A, PTAR1, SNX21, ATG4A, MACF1, KCTD15, RANBP10, KDM5C, TMEM25, INSR, NDUFA3, ANKRD49, PRDM2, CTDSPL, SMC5, INTS2, ZNF652, NECAB2, WDR35, HMGN1, FNBP1L, MAMDC4, CFAP276, ASAH2B, PXDN, CRTC1, GNB1, PLA2G4B, ZNF382, INSYN2A, NOXO1, GRIA4, FBXW2, PHLDB1, MED13L, INTS8, GGCX, KLC1, PHF14, MAP3K13, MYSM1, EIF4G1, KMT5A, POM121, CYBC1, MMP17, LAMTOR2, MTMR14, SPTAN1, TIGD3, RASGRF1, MDGA2, KANSL1L, MECR, TMEM260, THEM6, EPB41L1, CLASP1, TJP1, ZNF624, NCKAP1, TARS2, ZNF333, PCTP, ZFAND1, RABL2A, ATG5, PPIP5K1, LRRFIP1, CBLN2, BEND7, NKD1, NEIL1, ATP2B1, CAMK2B, NR6A1, CEP131, PTPN13, TVP23C-CDRT4, SLC35B3, DERA, TMEM44, MSTO1, DUS3L, RICTOR, TULP3, SGK3, DEMA1, DNAAF9, YPEL5, POLD1, SPDL1, SEMA4D, NRXN2, ZFYVE28, RALYL, AKAP17A, FMNL1, RPL9, ITGA3, TMEM69, NUDT2, ZNF583, NT5DC2, ELAPOR2, ZNF354A, SLC25A25, ZDBF2, AK3, INIP, ZFP41, ATXN10, PRKRIP1, EMSY, R3HDM2, CDK12, GGA3, PPIL3, TIA1, RAPGEF6, KBTBD2, ANGEL2, RASSF4, EP400, PCNT, NFYA, FAM149B1, MOK, FHIP2B, ZNF519, POLDIP2, ZNF687, TSPAN18, BAHD1, CKAP5, SCUBE1, CRLS1, CMC2, ADARB1, DDR1, CHD1L, MC1R, AVL9, ADD3, RORA, TSEN2, ZNF81, ETS2, ZNF20, PLEKHA6, PSMF1, ZDHHC11B, CASK, ZNF521, CCNJ, STARD4, ZNF235, ESRRG, ZNF586, CNOT8, SEMA5B, ZNF570, MIER2, RPL30, FAM149A, WWC1, C3orf18, KIF21A, ZNF143, FAM135A, ZNF429, TJAP1, VTI1A, PUM1, TAF1, CAMTA1, GPCPD1, LIN54, SLC67A2, ZNF772, ZFAND2B, ACVR1, TSNARE1, NBPF9, GSG1, PAN2, NAV3, VPS37B, CENPO, SERGEF, FBXO28, CTNNAL1, FOXN3, DMTN, ZMYM6, EED, CHD6, TMEM266, MAP2K6, NRXN1, USP24, THUMPD3, SDHC, ZNF554, DPF3, CRYL1, NOC4L, BEND6, MALT1, IFT74, PCF11, ZNF708, SCN8A, CBS, ASCC3, RPL36A-HNRNPH2, UNC13B, SANBR, ACYP1, ZNF222, PSTK, NKX2-5, ZNF202, ONECUT1, MFF, UNC13A, ANKS1A, RUNDC3B, CYP2R1, SH3D19, NPLOC4, HDGFL2, AGPAT4, TMEM116, SNCB, SNURF, BRD7, NFRKB, TMEM39B, SRCIN1, CELSR3, B4GALT2, NAT9, GAPVD1, TLCD5, WDR44, SAMD11, CDKL2, BCL2L13, ZNF594, LINGO2, TFAP2E, IFT122, RBCK1, DND1, NFASC, SEMA3C, CEACAM19, ARHGAP12, ELMO1, DEPDC5, PLXNB1, KAT6B, ATP7B, SMAD2, NBPF3, ENTR1, BICDL1, TGS1, TOR1B, SUN1, PPFIBP1, SEMA3D, PKN1, TMEM175, TUSC3, ZNF471, TVP23A, CEP57, PTGR1, RUFY1, HPS5, RIT1, TP53I11, SYNE1, CELF1, NEK1, PALLD, MTMR1, KLHL18, LIMA1, RARA, OSCP1, ANKRD10, WASHC3, FBXO10, MICAL3, NAGA, NCOA6, KNDC1, CYFIP2, ZNF506, ADGRL1, ARHGEF18, LZIC, DLGAP4, FAM168A, C9orf85, ABCB6, ZNF423, FH, PDE4A, TTI2, SEC16A, QRICH2, DNM1L, PIKFYVE, NSFL1C, VWA5B2, CORO7-PAM16, RC3H1, TNRC18, RECQL4, MOB1B, CENATAC, WSB1, CRACR2B, ANKRD6, PACRGL, TMEM62, ARL4A, FGF14, RPS26, NADSYN1, CBY1, TLK2, DNMT3A, PECR, TCF25, LMTK3, CHID1, SAMD3, OGDH, SIRAL2, TPD52, PAM, FXN, PHF12, ZNF468, N4BP2, PCBP3, LRATD1, PPP1R12A, NPHP4, ZNF17, GALNT9, ZNF418, ODR4, ZNF644, CDON, CCDC24, POLE, ASXL3, SLC4A10, SMURF2, THAP6, AXIN2, FBRS, P3H3, E2F6, BTBD7, LRRC37A3, NSUN3, EIF4G3, RNGTT, C19orf44, ZNF197, ELP2, CEPT1, UBTF, MADD, CDKL1, ADGRB1, MNAT1, ACTR5, GK5, PCSK7, RAI2, SPEG, IFT81, PEX1, LIPE, SORBS1, TRMT13, PHTF2, SETD5, IQSEC2, ZDHHC18, YJU2B, LCORL, TRAPPC12, WDR53, OBSL1, PIGX, RECQL5, TET1, RNMT, AHDC1, UBASH3B, ATG4B, TAF9, DPH6, DTX1, SLC4A5, PNPLA3, THBS3, MAPDA, ZNF226, SLC1A6, SZT2, ZDHHC20, CEP95, FAM217B, RAP1B, GUSB, POLR1G, ANKRD36, TMEM219, GMNN, CACNA1C, KIAA0586, TPCN2, GCLM, ZNF268, NIPAL3, CUEDC1, ELFN2, GYG1, ATP5PF, HECTD2, ZNF714, RBSN, ATP11C, SMUG1, RAB36, ZEB1, TRIM65, PIGZ, NTRK3, TULP4, DOT1L, ZDHHC11, SHANK1, FGF13, XIAP, ZNF771, GIGYF2, AKT3, DZIP1, LYPLAL1, OGDHL, ZNF83, KRABD2, ATF5, LRP8, BBC3, SCAF11, TRIM9, ARMCX4, NUBP2, SRR, RAP1GAP, PCDH11Y, PPP1R3F, ADGRB3, ITSN2, RO60, FAM53B, STYXL1, PROCA1, NOL8, ERC1, JMJD7-PLA2G4B, CAMSAP1, PKN2, DYRK4, LZTS2, ZNF827, SETDB2, TMEM263, GRHPR, MTNAP1, STAG2, AKT1, BAIAP2, ING3, HACL1, ZNF514, GMPPA, TCF20, FUBP1, WNK2, MCFD2, CEP78, ACBD5, AP1G1, NBPF1, WDR83, KMT5B, DOCK1, ZNF140, RETREG2, CSNK1G1, ICE2, PRIMPOL, BAZ2B, ATR, CHFR, ZNF320, CELF5, KDM2B, NOTCH4, TRA2A, MAPKAPK5, NMB, UVRAG, DNM2, ZNF841, FBXO16, VAV2, SUGT1, CCDC92, HS6ST2, RWDD3, CEP97, RHEBL1, RGS7, YEATS2, PTGR2, TRAPPC11, STK38, SLC66A2, ECPAS, PHC1, CAMK2A, BAG6, SIPA1L2, PCCA, BRD9, ST7L, ACOT9, RUNX1T1, ZNF536, WDR17, GOLGA7B, CROCC, POLDIP3, RABGEF1, RPS14, NME4, UBXN11, TRPM7, GALNS, DGKQ, NUP188, INPP5B, ZNF493, AKAP13, CBX6, ICA1L, RNPS1, NUP54, PRELID3A, NDST4, NUCB2, SLC9A5, ANKFY1, BSN, JADE1, AAK1, ITGA7, PFKFB2, GPS2, PAK3, UBXN4, MICAL1, DPH7, POGZ, ZFP30, POC5, TMEM50B, PLGLB1, C12orf43, RBMXL1, MBD2, BBX, PIEZO2, ZWINT, TARBP1, RNASET2, G2E3, ETV5, PRPSAP2, TNK2, TPM1, TRIM46, LIN9, LCOR, ADAMTS10, CCDC136, MEF2A, MFSD12, SEC13, RAB11FIP1, POU2F2, MASTL, HMGCL, SLC24A3, ICMT, LIAS, LINS1, ATRX, USP9Y, POGLUT2, THUMPD2, MARK2, CHRNA7, PMS1, ZBTB8A, PALM2AKAP2, METTL4, INVS, ABCF1, BCKDHB, ASXL1, TSC1, POLL, PDPR, LCLAT1, BEX3, FRMD6, POLR2J3, TSLIG1, NEURL1, FGF5, PDIK1L, HSPBP1, CYP2E1, GINS3, KCNJ9, SCN3A, ARAF, ZNF664, ATOSA, IQSEC1, DELE1, GOLGA8B, SCUBE3, SDAD1, TRAPPC13, ATP9B, RPGRIP1L, CEBPZ, DDX59, GRB10, COQ5, IKBKG, CLCN2, TMPRSS9, SEMA3F, APBB2, TBCD, PLCB4, MYL6B, HMGN3, ELAPOR1, ZNF585A, RALGPS2, MTMR10, HIBADH, MRPL33, SUSD1, PSMD4, NCOA1, PTPRD, FADS3, MAP6, FRAS1, CDK5RAP2, FBL, TBCB, SLC8A1, CPEB4, MINDY2, TVP23C, HP1BP3, CARS2, LINGO1, CCDC77, PILRB, NINL, CDK11A, GSTM4, B4GALNT4, BLCAP, DHRS12, NF1, NSRP1, PDZD7, TIRAP, PRPF39, ZNF875, PLEKHA1, LTBP4, VGLL4, ZNF266, ZFP62, GRAMD1B, CDPF1, CSGALNACT2, TAF6, ZKSCAN3, RPL22L1, ZNF283, ZNF681, ZC3H8, TMEM63C, RLIG1, DHRSX, CACNA1A, MYO19, PDCD6, CMC1, KDM4C, DGLUCY, FBXO8, PTCH1, EDEM2, FAM204A, MROH1, IFNAR2, SH3YL1, ZNF608, ANKS3, KCTD13, TLN2, ARMH1, MYH10, SLC22A15, ADAMTS13, IQCE, KIF26B, CORO7, CHM, LRCH2, RTKN, OFD1, PEX7, GTF2I, TRAK1, ITSN1, PAOX, KCNT2, PARD3, PSIP1, PDP1, PDLIM4, D2HGDH, PHF7, ZNF529, THAP5, SLC66A1, CDH4, MGAT5, ZFY, ZNF334, KALRN, SLC12A5, SMTNL2, COL13A1, DDX31, CTNND2, METTL26, STIM2, TIAM1, ZNF569, UBE3D, PDE9A, PTPN11, GRIA2, CLPB, SLC12A9, SCN9A, TNRC6B, CTNND1, LTO1, NXPE3, ZNF69, ZNF611, NPC1, ARMCX5-GPRASP2, CRMP1, NR2C2AP, ARHGEF7, DSE, FBXO48, INPP4A, ZNF138, ZNF852, TENM3, LRRC56, IMMP2L, RANBP9, GOSR1, NBPF11, FLOT2, CHPT1, ATF2, PPRC1, CRAT, GUCY1A1, GRIN1, USP12, MAP3K9, ARL6, HAP1, MAP9, ERBIN, CAPN15, TOR3A, G3BP2, ZNF470, DLGAP3, RAB11FIP2, DOCK3, AP1G2, CNOT6, CCDC9, IGSF9B, DLG2, NRP1, TMEM132A, TSTD3P, CCDC22, USP3, RBM38, HDAC5, PHF8, EIF3E, ARID1B, UPF3A, G3BP1, MIER1, NAA16, STXBP5L, DTYMK, TXNL4B, HMBOX1, NXPH4, CHGB, SLC35F5, PTPN18, FBH1, PMFBP1, FANCE, ACAP3, SLC25A26, ANK3, CYP20A1, RNF38, KRABD3, CNGA3, EPHA5, SLC25A23, EXOSC3, SFXN2, ZFR2, YPEL4, CDC42BPA, QPCTL, KIF21B, ZSCAN5A, KMT2C, RBM26, VKORC1, LYRM1, INTS14, C2orf42, KCNQ2, KDM1B, ROCK1, TRERF1, POLR2D, PHKA2, ZNF778, PFKFB3, PLSCR3, CSAG2, SLC39A13, SEMA6D, FBXW11, SHARPIN, ZNF345, TOP3A, FNIP2, BIRC6, ZNF625, CDH24, WDR19, BTBD9, UBXN2A, ADORA1, RANGAP1, PKD1, CDK7, GLMN, PPP1R26, MAST1, SEMA3B, KNSTRN, CYFIP1, PTPRF, KIF13A, GNB3, GRAMD1A, B9D1, MAD1L1, CAMK2G, MAP7D1, TKFC, ISLR2, RGL1, SMARCA2, KCNC3, SNX25, LRRC28, ABCF2, SPAG16, RYR3, MIA2, EML6, MAPKBP1, STK36, HECTD1, BRD2, SPAG9, ANK2, ANAPC7, HLCS, ZBTB35, YAF2, PROX2, FAM114A2, HELQ, PGM3, WDR27, GCC2, DRC3, SNTG1, C1orf159, GPM6B, COMMD10, POU2F1, STAU2, COMMD6, SPPL2B, SLC27A5, SLC25A22, ZNF568, CENPS-CORT, DLGAP1, PHF3, NYNRIN, TET2, USP25, FOXN2, LDAH, IMMP1L, ODF2L, SERPINI2, KATNIP, ZNF7, MRNIP, ZC3H13, SRPK2, NRF1, DCAF4, CSAD, QSOX2, RETREG1, SFI1, CERS5, GPR61, ZNF566, SCAPER, CCDC78, MINPP1, CDO1, MTHFR, SNX16, SLC35E3, TBC1D14, ZNF34, PSMG3, NIF3L1, DNASE1, AGBL4, PANK3, SMARCA4, HAS3, ZSCAN12, XPNPEP3, PLXNA4, RMDN1, HAGHL, ABCC10, CEP290, MGAT1, GSDME, PDE4DIP, GRIP1, SYNE2, KIAA0753, SCARB1, PUS7L, RAP1GAP2, ASTE1, CFAP251, CEP57L1, TPP2, ZNF613, DOCK7, SLC38A6, ZNF577, RNF146, FYN, TMEM150A, NSMCE2, DNAAF4, PI4KB, RASGRP2, ZFAT, PPFIA4, ZNF264, NUMB, PRP4K, RBFOX2, SLC68A1, PLEKHG2, MAST2, TLX1, EPS8L1, HDAC10, LUC7L3, LHX1, INCENP, MED15, USP40, PIAS2, UPP1, UQCC2, MYO18A, ELAVL3, RNF115, URGCP, BCHE, PHACTR4, PRR14L, HDAC2, LYNX1, PRMT7, HEBP2, MVD, NPM2, LRFN4, NDUFV3, ELP6, MYL5, SGIP1, ZNF780B, AGAP5, NEBL, AUH, SVIL, CPEB3, STK16, ENDOV, RIMBP2, ANKRD36C, MPP2, ABHD11, SPRY3, FSIP1, PLA2G6, SLC30A6, ARMC10, CAND2, AARS1, ERICH1, KIRREL3, SLC25A30, TBC1D5, PCMT1, LUZP1, BTNL9, HM13, SULF1, NEO1, KLHL22, KCNK4, MIMS1, ATRN, FAM227A, TRIM16, LBHD1, MPDZ, ANXA6, ING2, PXYLP1, NBPF14, PTPRN2, ZNF41, CASTOR1, SERPING1, ZNF777, SMARCAD1, RALGPS1, ECSIT, SLC2A11, DMAC2L, NF2, ZMYM3, LRRC27, AMY2B, ERC2, CHRAC1, CBARP, SNAPC4, GRM4, CNTFR, ZNF793, ACAD10, PIGG, TP53INP1, CLTA, C2CD3, CDK8, PKIA, USP13, HYI, SH2B1, MTRR, TMX3, DDX39B, SLC26A6, C8orf58, MST1, FAM47E, HIPK1, GOLT1B, MTUS2, PRR14, CCNL1, OPTN, DHRS4, CREB3L4, SPEF2, RADX, ARRDC1, ABI1, ACHE, NME6, SCN2A, BBOF1, ZIK1, CEP192, PRKACB, ADARB2, SETD9, MINAR1, ADCY1, FANCG, ZNF461, CHD3, AGFG2, RGPD6, ERI2, LRCH3, TPPP, SEMA4A, LRRC4C, R3HDM1, SNCAIP, LAS1L, MOCS1, ZBED1, ZNF786, ASL, CTDP1, P3H1, ZNF700, NHLRC3, BLOC1S6, TCF7L2, DDX55, SETD6, METTL5, SYNJ1, TCTN2, GABRA2, IGSF21, CCDC33, FRMD4A, RPUSD1, PACSIN2, FEZ1, FAM161A, ADCY3, IL7, SBF1, EOLA1, ZC3H11A, FIP1L1, CACNA2D2, ASB3, PHC3, KMT5C, CAPRIN2, CUL9, ZNF391, EARS2, LRRC39, ZGPAT, RASGEF1B, RIPOR2, GOLGA2, CYRIB, SLC35G2, SCLY, DCLRE1C, TCF4, LRRC7, DBF4B, DHX35, RBM41, FKBP1B, SCML2, POMGNT2, CLASP2, MRPS28, MMAA, ZBTB38, PTK2, DPY19L3, SAXO6, TTC12, ABLIM1, RBMS3, ATXN2, CTIF, CREB1, ARMC2, RAD52, SEH1L, CDHR1, TUBGCP6, CASKIN1, PCNX3, METTL15, ZFAND4, ZNF517, HBP1, MBNL1, THOC5, ANAPC11, DNAJC25, HNRNPU, RASA4B, AHI1, SRSF10, GRK4, BMAL2, NEK7, XRRA1, FAM228B, MTRF1L, FDXR, TMEM169, CREBZF, USP10, PLEKHA8, CDH18, SMAD1, BPTF, ANGEL1, KHDC1, FAM221A, ZDHHC13, BLACAT1, ACTL6B, GABPB1, ZBED11, CHTF18, MTHFD2L, MAP2K4, ATP8A1, NAV2, GOLGA8A, CHD9, FAM241B, RSRP1, USP54, KLHDC10, NPEPL1, ELAVL2, NDRG3, PRPH, FBLIM1, ARHGAP44, AP3D1, MACROD1, TBC1D9B, HIF1A, NRBP1, DDX54, SRRM4, SPATA6L, HDAC6, DLG5, LRRC37B, DUSP18, PTPN4, CIC, ADGRL2, IPO13, RBPJ, ZSCAN21, LUC7L, DNM1, RFC5, TCAIM, PUS1, ADCYAP1R1, RNFT2, TWF1, MARK3, ADAM15, GPR173, CKMT1B, TSPOAP1, FAAH, QKI, DAPK1, CYB561D1, LHX4, TSLIG3C, MDH1B, EEF1AKMT2, SLC25A36, PAN3, KLHL1, CNIH4, APIP, EIF4ENIF1, NME9, DHRS11, RGS8, OGFOD2, ABCA5, SEC22C, CCDC186, NEURL4, RPS6KL1, ANKRD36B, TRIM52, WDR73, DFFB, CCDC14, TRIM41, FAM13B, ZNF678, RAPGEF2, TMPO, TTF1, ZNF527, PAFAH2, TRPT1, DNAJC5, USP8, AP4M1, MON2, NOVA1, DCAF17, KCNMA1, TMEM196, SRSF11, MCM3AP, PPP2R5C, TACC2, FBN3, NTNG2, TMEM53, ACBD4, URI1, FAM78B, GREB1, SPIDR, DPY19L4, IFT20, RNF157, HMGXB4, MTA3, FKBP11, R3HCC1L, PPP6R1, PFKP, SSR1, DRAM2, DAB1, DDX50, LDHA, ACER3, ZNF385A, DPP3, RALGAPA2, DLG1, KCNIP1, GSTCD, RAP1GDS1, DCAF16, PDCD10, ARHGEF12, MEGF11, PTPRK, LIN28B, DACH2, STMN2, TBC1D19, KCNIP2, NAV1, NUTM2B, ZNF746, DONSON, HIVEP3, CRTC3, RIMS1, CEP350, WASL, SS18L2, NBEAL2, GNB1L, XRN1, RNF170, DTNA, IGHMBP2, ALMS1, ZNF75A, DIS3L, ARMC7, CYB561, RBM33, ZNF30, PTPRT, SLIT2, ATG2B, PBRM1, RCOR3, AIG1, JOSD2, PUM2, SLC5A7, VRK3, AGRN, MAP3K4, TTC3, ZKSCAN1, CNPY4, BAK1, ABCC8, CEP164, PPP1R1C, DROSHA, TRRAP, ZNF454, SCAI, ZNF607, NSMCE4A, SCAMP5, RWDD1, SLC25A40, CAST, COL27A1, TAF1A, AK2, CTTNBP2, UPRT, PIGL, FUZ

Column: 41586_2022_4436_MOESM15_ESM.xlsx-fig1a_i3cort_splicing-junction_name; 41586_2022_4436_MOESM15_ESM.xlsx-fig1a_i3cort_splicing-label_junction
Genes (7): ATG4B, SETD5, AGRN, UNC13A, UNC13B, PFKP, STMN2
